Gene lists read by software from the paper's tables and supplementary files (Rummagene). Names were converted to human gene symbols, whatever the organism studied; row order is not kept.

Genes (151): ADAM15 AFG2B AQR ARIH2 ATG4B BCR BPTF C6orf136 CARD8 CASP8 CCNT2 CD46 CDCA5 CDKN2AIP CERS5 CGRRF1 CLIP4 CLK1 CLK3 CLK4 CNOT4 CNOT8 COP1 COPS3 CPNE1 CSTF1 CTNND1 DCAF13 DDX19A DDX47 DDX56 DPH2 DYNC2I1 EEF2K EIF3L EIF3M ESPL1 EWSR1 EXOC3 FNTA FXYD5 GAPVD1 GNL3 GRK2 GSKIP HEXA HMBS HNRNPH1 HNRNPH3 IFI16 IFRD2 IKZF2 IMP4 INPP5B ITCH ITGA5 ITPR1 IVD KANSL2 KIT L3MBTL2 LETMD1 MADD MAEA MAN1B1 MARF1 MATR3 MCTS1 MED23 MRPS11 MRPS2 MSL1 MTCH1 MTX1 MYB MYBBP1A N4BP2L2 NAA16 NAA25 NFKBIL1 NLE1 NOL6 NOP56 NUCB2 NUP54 NUP98 PANK2 PARP2 PAXBP1 PCCB PDCD6 PIGA PILRB PLK4 PNISR PNPT1 POLR2G PPIF PPP1R37 PPP2R2D PPP4R3A PSMC6 RAB3IP RABGAP1 RABGGTB RANBP3 RBBP5 RIOK3 RMND5B RNF144A RNF185 RNF220 RNF31 RPL7A RPL7L1 RPP30 RPS12 RREB1 SEC14L1 SHPRH SLC25A37 SMC4 SMG7 SRSF5 SS18L1 STRN4 SURF2 TADA2A TAF1D TMEM128 TRAF2 TRAPPC4 TRIM24 TRMT10B TRMT6 TTC19 UBAP2L UBQLN1 UMPS UPRT USP34 WHR1 ZC3H11A ZIK1 ZMYM5 ZMYND8 ZNF101 ZNF195 ZNF266 ZNF493 ZNF740
Column: ncomms14060-s3.xlsx-Alt_5_SS-Unnamed_1
Caption: Supplementary Data 2Differentially spliced junctions (FDR<5%, |delta percent spliced in or PSI (Δψ)|>10%) in primary human CD34+ hematopoietic cells treated with Sudemycin D6

Genes (2483): AAGAB AATF ABCB7 ABCC1 ABCC4 ABCE1 ABCF2 ABHD17B ABHD18 ABHD5 ABI1 ABI2 ABL1 ABL2 ABRAXAS2 ACACA ACADM ACAP2 ACAT2 ACBD5 ACIN1 ACLY ACOT9 ACP2 ACSL3 ACTL6A ACVR2A ADAM15 ADAM17 ADCK2 ADGRA3 ADGRE2 ADIPOR2 ADK ADNP ADRM1 AEBP2 AFDN AFF1 AFG3L2 AFTPH AGAP2 AGGF1 AGO2 AGO3 AGPAT5 AGPS AGTPBP1 AHCTF1 AHI1 AHR AHSA1 AIP AKAP10 AKAP13 AKAP7 AKAP8 AKAP9 AKNA AKT3 ALG9 ALKBH3 ALKBH8 ALMS1 ALPK1 ALS2 AMBRA1 AMD1 AMFR AMMECR1L AMOTL1 AMPD2 ANAPC10 ANGEL2 ANKFY1 ANKHD1 ANKIB1 ANKRD11 ANKRD12 ANKRD13A ANKRD13C ANKRD17 ANKRD27 ANKRD28 ANKRD33B ANKRD44 ANKS1A ANLN ANO6 AP1AR AP1B1 AP1G1 AP3M1 APC APEX2 APH1A APH1B API5 APPBP2 APPL1 APTX AQR ARAP2 ARB2A ARCN1 AREL1 ARF4 ARFGAP1 ARFGAP2 ARFGEF1 ARFGEF2 ARFIP1 ARFIP2 ARHGAP11A ARHGAP15 ARHGAP25 ARHGAP27 ARHGDIA ARHGEF2 ARHGEF7 ARID1B ARID4A ARID4B ARID5B ARIH1 ARIH2 ARL15 ARL5B ARL8B ARMC1 ARMC8 ARMCX3 ARMH3 ARPC4-TTLL3 ARPIN-AP3S2 ARRB1 ARRDC2 ASCC1 ASCC2 ASCC3 ASH1L ASH2L ASNSD1 ASPM ASXL1 ATAD1 ATAD2 ATAD2B ATAD5 ATE1 ATF2 ATF6 ATF7IP ATG14 ATG16L1 ATG2B ATG3 ATG4B ATG4D ATG5 ATOSA ATP11A ATP11B ATP13A3 ATP2A2 ATP2B1 ATP2B4 ATP2C1 ATP5PD ATP6V0A1 ATP6V0A2 ATP6V1B2 ATP6V1D ATP6V1H ATP8B4 ATP9B ATR ATRIP ATRX ATXN2 ATXN2L ATXN3 ATXN7 AUH AUP1 AURKA AURKB AVL9 AXIN1 AZI2 B3GALNT1 B3GALNT2 B4GALT4 B4GALT6 BABAM2 BACH1 BANP BARD1 BAZ1A BAZ2B BBX BCAT1 BCCIP BCL11A BCL2L13 BCL7A BCR BDP1 BFAR BICD1 BICRAL BID BIN2 BIRC6 BIVM-ERCC5 BKGD BLM BLOC1S2 BLOC1S6 BLTP1 BLTP2 BLTP3A BMAL1 BMP2K BMS1 BNIP1 BNIP2 BOD1L1 BORA BRAF BRAP BRCA2 BRCC3 BRD1 BRD10 BRD2 BRD7 BRD8 BRF2 BROX BRPF1 BRWD1 BTAF1 BTBD10 BTBD7 BTF3L4 BUB1 BUD13 BYSL BZW1 C18orf21 C1orf21 C1orf50 C22orf39 C2CD5 CA5B CABIN1 CABLES1 CACUL1 CALCOCO2 CALN1 CAPN7 CAPRIN1 CAPZA2 CARD19 CARD8 CARMIL1 CASD1 CASP10 CASP2 CASP8 CASP8AP2 CBFB CBLB CCAR1 CCDC112 CCDC134 CCDC138 CCDC14 CCDC142 CCDC150 CCDC171 CCDC6 CCDC88A CCDC91 CCM2 CCNA2 CCNB1 CCNE1 CCNL1 CCNT2 CCNY CCT6A CD164 CD200 CD244 CD2AP CD46 CD47 CDC123 CDC14A CDC25A CDC25C CDC27 CDC40 CDC42SE1 CDC42SE2 CDC5L CDC6 CDC7 CDCA2 CDCA7 CDCA8 CDK11A CDK13 CDK17 CDK4 CDK5RAP1 CDK5RAP2 CDK6 CDK7 CDK8 CDK9 CDKAL1 CEBPZ CELF1 CELF2 CEMIP2 CENPE CENPN CENPO CENPU CEP120 CEP135 CEP152 CEP162 CEP170 CEP192 CEP250 CEP290 CEP295 CEP350 CEP43 CEP57 CEP63 CEP70 CEP76 CEP83 CEP85 CEP85L CEP97 CERT1 CFLAR CGAS CHCHD3 CHD1 CHD2 CHD6 CHD8 CHD9 CHEK1 CHEK2 CHFR CHKA CHM CHMP7 CHORDC1 CHPF2 CHRM3 CHST10 CHUK CIITA CINP CKAP2L CKAP5 CLASP1 CLASP2 CLCC1 CLIP1 CLIP4 CLK1 CLK2 CLK3 CLK4 CLOCK CLPX CMC2 CMTM3 CNN3 CNOT1 CNOT10 CNOT2 CNOT4 CNOT7 CNOT8 CNOT9 CNST CNTLN CNTRL COA1 COG2 COG3 COG5 COG6 COG7 COIL COMMD10 COP1 COPA COPS2 COPS3 COQ5 COQ6 CORO1C COX10 CPAP CPNE1 CPSF2 CPSF3 CRACD CRBN CRCP CREBBP CRIM1 CRISPLD1 CRLS1 CRYZ CSF2RB CSGALNACT2 CSK CSNK1A1 CSNK1D CSNK1G1 CSNK1G3 CSNK2A1 CSNK2A2 CSPP1 CTBP2 CTCF CTDP1 CTDSP2 CTDSPL2 CTNNBL1 CTNND1 CTPS1 CTR9 CTSC CUL1 CUL2 CUL3 CUL4A CUL5 CUTC CWF19L1 CWF19L2 CYB5R4 CYP20A1 CYRIB CYTH1 CYTH2 CYTIP DAGLB DAPK1 DARS1 DBF4 DBR1 DBT DCAF1 DCAF12 DCAF17 DCAF4 DCAF5 DCAF8 DCK DCLRE1C DCP1A DCUN1D4 DCUN1D5 DDHD1 DDI2 DDX11 DDX17 DDX19A DDX19B DDX21 DDX23 DDX27 DDX31 DDX39B DDX3X DDX3Y DDX47 DDX5 DDX50 DDX52 DDX55 DDX6 DENND10 DENND1A DENND1B DENND4A DENND4C DENND5A DENND5B DERL1 DGKE DHCR7 DHDDS DHODH DHRS4L2 DHRS7 DHX15 DHX33 DHX34 DHX35 DHX36 DHX37 DHX57 DIABLO DIAPH3 DICER1 DIDO1 DIP2B DIS3L DIS3L2 DKC1 DLAT DLG1 DMTF1 DMXL1 DMXL2 DNA2 DNAJA1 DNAJB6 DNAJC11 DNAJC13 DNAJC2 DNAJC8 DNM1L DNMT3B DNTTIP1 DOCK1 DOCK10 DOCK11 DOCK5 DOCK7 DOLPP1 DONSON DOP1A DOT1L DPF2 DPH1 DPM1 DPP8 DPY19L2 DPY19L4 DPYD DRAM1 DROSHA DSN1 DST DTL DTX3L DUSP11 DUSP12 DYM DYNC1H1 DYNC1LI1 DYNC1LI2 DYNC2I1 DYRK4 E2F7 EAF1 EAF2 ECD ECT2 EDC3 EDEM1 EDEM2 EDEM3 EDRF1 EEA1 EED EGLN1 EHBP1 EHMT1 EI24 EIF1AD EIF2A EIF2AK2 EIF2AK4 EIF2B5 EIF3A EIF3B EIF3D EIF3E EIF3M EIF4A2 EIF4B EIF4E2 EIF4ENIF1 EIF4G3 EIF5 EIPR1 ELF1 ELF2 ELK3 ELK4 ELL2 ELMO1 ELMO2 ELOA ELOVL1 ELOVL5 ELP2 ELP3 ELP5 EMC1 EMC3 EMC8 EML4 EMSY ENOPH1 ENY2 EOGT EP300 EPB41 EPB41L3 EPC1 EPC2 EPG5 EPS15 EPS15L1 ERBIN ERC1 ERCC1 ERCC3 ERCC6L2 ERGIC2 ERI1 ERLEC1 ERLIN1 ERMP1 ESCO1 ESCO2 ESF1 ETF1 ETFA ETV3 ETV6 EXO1 EXOC1 EXOC2 EXOC5 EXOC6 EXOG EXOSC1 EXOSC2 EXOSC8 EXOSC9 EZH2 F11R FAF1 FAF2 FAM120A FAM120B FAM133B FAM135A FAM13A FAM13B FAM168A FAM185A FAM193A FAM193B FAM221A FAM53B FAM91A1 FAN1 FANCD2 FANCG FANCM FAR1 FARS2 FAS FASTKD1 FASTKD2 FASTKD4 FAU FBXL17 FBXL4 FBXL5 FBXO11 FBXO28 FBXO38 FBXO42 FBXW11 FBXW2 FBXW7 FBXW8 FCF1 FCHSD2 FES FGD3 FHIP2A FHL1 FHL2 FIP1L1 FIRRM FKBP15 FLCN FLVCR1 FMC1-LUC7L2 FMR1 FNBP1 FNBP4 FNDC3A FNDC3B FNIP1 FNIP2 FNTA FOCAD FOXJ3 FOXK2 FOXN2 FOXP1 FRG1 FRMD4B FRY FRYL FTSJ1 FURIN FUS FXR1 FXYD5 FYCO1 FYN FZD6 G2E3 G3BP1 GAB1 GABPB1 GALK2 GALNT10 GALNT14 GALNT2 GALNT7 GAPVD1 GATA1 GATAD2A GBF1 GBP5 GCC2 GCLC GCN1 GDAP2 GDI2 GEMIN5 GFI1 GFM1 GFM2 GFUS GGA2 GGA3 GGCX GIGYF1 GIGYF2 GLCCI1 GLG1 GMCL1 GMEB1 GMNN GNB1 GNB1L GNE GNL2 GNL3 GNPDA2 GOLGA3 GOLGA4 GOLGA5 GOLGA7 GOLGB1 GOLPH3L GON4L GOPC GORAB GOSR1 GOSR2 GPAT4 GPATCH8 GPBP1 GPBP1L1 GPCPD1 GPHN GPR75-ASB3 GRAMD1A GRAMD2B GRB10 GRK6 GRSF1 GSK3A GSK3B GSPT1 GTF2B GTF2F2 GTF2H2C GTF2H3 GTF2I GTF3C1 GTF3C2 GTF3C3 GTPBP1 GTPBP10 GTPBP4 GTPBP8 GTSE1 GUCY1A1 GUCY1B1 HARS2 HAUS2 HAUS6 HBP1 HBS1L HCFC2 HDAC8 HEATR1 HEATR5B HEATR6 HECTD1 HELLS HELZ HERC1 HERC2 HERC3 HERC4 HEXA HHEX HIF1A HIPK1 HIPK3 HIRA HIVEP1 HIVEP2 HJURP HLA-E HMBOX1 HMG20A HMGCR HMGN1 HMGXB3 HNRNPA1L2 HNRNPA2B1 HNRNPC HNRNPDL HNRNPH1 HNRNPH3 HNRNPLL HNRNPM HNRNPR HPS5 HROB HSCB HSD17B12 HSF2 HSPA14 HSPA9 HSPE1-MOB4 HSPH1 HYCC1 HYCC2 IARS1 IARS2 ICE2 IDH1 IFI16 IFNAR1 IFNAR2 IFNGR2 IFRD2 IFT25 IFT52 IGBP1 IGF2BP2 IGF2BP3 IKBKB IKZF1 IKZF2 IL12RB2 IL1RAP IL33R IL4R IL6ST IL9R ILF3 ILKAP IMMT IMPA1 INO80 INPP4B INPP5B INSIG1 INTS12 INTS13 INTS14 INTS15 INTS2 INTS3 INTS6 INTS7 INTS8 INTS9 IP6K1 IPMK IPO11 IPO7 IPO9 IQCB1 IQCJ-SCHIP1 IQGAP2 IRAG2 IRF2 IST1 ISY1-RAB43 ITCH ITGA4 ITGA5 ITGB3BP ITPK1 ITPR1 ITPRID2 ITSN2 IVNS1ABP JADE1 JADE2 JAKMIP2 JAML JARID2 JKAMP JMJD1C JPT1 KANSL1 KANSL2 KANSL3 KAT2B KAT6A KAT6B KAT7 KATNA1 KATNAL1 KCNQ5 KCTD10 KCTD20 KCTD3 KCTD7 KCTD9 KDM2A KDM4C KDM5A KDM5B KDM5C KDM5D KDM6A KHDRBS1 KHSRP KIAA0232 KIAA0319L KIAA0753 KIAA1191 KIDINS220 KIF13A KIF15 KIF16B KIF20B KIF22 KIF23 KIF2A KIF2C KIF4A KIF5B KIT KLF7 KLHL18 KLHL2 KLHL20 KLHL23 KLHL28 KLHL6 KLHL8 KMT2C KMT2E KNL1 KNTC1 KPNA1 KPNA3 KPNA5 KPNA6 KPNB1 KRAS KRI1 KRR1 L3MBTL3 LAMC1 LARP1 LARP4 LARP4B LARS1 LARS2 LATS1 LATS2 LBR LCLAT1 LCOR LCORL LCP2 LDAF1 LDAH LDB1 LDLR LDLRAD4 LEMD3 LENG8 LETM1 LGALS8 LIAS LIMK2 LIMS1 LIN54 LIN9 LIPE LMAN2L LMBR1 LMF2 LNX2 LONP1 LONP2 LRCH1 LRP12 LRPPRC LRR1 LRRC40 LRRC59 LRRFIP1 LRRFIP2 LSM14A LSM14B LTAP1 LTBR LTN1 LTV1 LUC7L LYN LYPLA1 MACF1 MADD MAEA MAK16 MALSU1 MAN1A1 MAN1A2 MAN2A1 MANBA MANEA MAP2K1 MAP2K4 MAP3K20 MAP3K3 MAP3K4 MAP3K5 MAP4K3 MAP4K5 MAPK1 MAPK14 MAPK8 MAPKAP1 MAPKAPK5 MARF1 MARK3 MASTL MAT2B MATR3 MAX MBD1 MBD4 MBIP MBNL1 MBNL2 MBOAT1 MBP MBTD1 MBTPS2 MCCC2 MCM10 MCM3 MCM3AP MCPH1 MCTP2 MDC1 MDM2 MDM4 MDN1 ME3 MECOM MED1 MED12L MED13 MED13L MED14 MED17 MED23 MED27 MED6 MEF2A MEF2D MEIS1 MELK MEMO1 METAP1 METAP2 METTL13 METTL14 METTL16 METTL17 METTL22 METTL3 METTL6 METTL8 MFN1 MFN2 MFSD2A MGA MGAT4A MGAT5 MIA2 MIB1 MIDEAS MIDN MIEF1 MIER1 MIER3 MIGA1 MINDY3 MINPP1 MIOS MIS18BP1 MIX23 MKKS MKLN1 MKRN1 MLH1 MLH3 MLLT10 MLLT3 MMGT1 MMRN1 MMS22L MNAT1 MOB4 MON1A MON2 MORC3 MORF4L1 MOSPD1 MOSPD2 MPDZ MPHOSPH9 MRE11 MRPL19 MRPL3 MRPL47 MRPL48 MRPS10 MRPS30 MRPS35 MRRF MRTFA MRTO4 MSI2 MTA2 MTAP MTDH MTERF3 MTF2 MTHFD2 MTIF2 MTIF3 MTM1 MTMR1 MTMR12 MTMR14 MTMR3 MTMR4 MTMR9 MTO1 MTOR MTPAP MTR MTX1 MUL1 MVK MYB MYBL2 MYCBP2 MYEF2 MYO5A MYO9A MYSM1 N4BP1 N4BP2 N4BP2L2 NAA15 NAA16 NAA25 NAA35 NAA50 NAB1 NAP1L1 NARF NARS2 NASP NBAS NBEAL1 NBN NCAPD2 NCAPD3 NCAPG NCAPG2 NCAPH NCBP1 NCBP3 NCK2 NCOA1 NCOA2 NCOA4 NCOA6 NCOA7 NCOR1 NDC1 NDC80 NDEL1 NDUFAF1 NDUFAF5 NDUFAF6 NDUFS1 NDUFS2 NEDD1 NEK4 NEK7 NEK9 NEMF NET1 NF1 NF2 NFATC2 NFATC3 NFKB1 NFKBID NFKBIZ NFXL1 NFYB NGLY1 NHLRC2 NHSL1 NIBAN1 NIBAN2 NIN NIPA2 NIPBL NKAIN2 NKAPD1 NKTR NLE1 NLN NLRP3 NMD3 NME2 NME7 NMI NOA1 NOAZFP NOB1 NOC3L NOD1 NOL10 NOL11 NOL4L NOL6 NOL9 NOM1 NOP16 NOP56 NOP58 NOTCH1 NOTCH2 NPAT NPC1 NPLOC4 NPM1 NPR3 NR2C1 NR2C2 NRBP1 NRDC NRDE2 NRF1 NSD1 NSD2 NSD3 NSDHL NSMAF NSMCE2 NSUN2 NSUN3 NSUN4 NSUN6 NT5C2 NT5C3A NUBP1 NUBPL NUCB2 NUCKS1 NUDCD1 NUDT22 NUDT3 NUFIP1 NUMA1 NUMB NUP107 NUP153 NUP155 NUP160 NUP205 NUP214 NUP37 NUP50 NUP54 NUP58 NUP88 NUP93 NUP98 NUS1 NUSAP1 NVL NXF1 OCIAD2 ODC1 OGA OGFOD1 OGFRL1 OGT OLA1 OPA1 ORC2 ORC4 ORC5 OSBPL11 OSBPL2 OSBPL3 OSBPL9 OSTM1 OTUD4 OTUD5 OTULIN OXNAD1 OXR1 P4HA1 PACC1 PACRGL PACSIN2 PAF1 PAFAH1B1 PAFAH1B2 PAFAH2 PAG1 PAIP1 PAK1 PAK1IP1 PAK2 PAN3 PAPOLA PAPOLG PAQR3 PARD3 PARN PARP15 PARP2 PARP4 PARP8 PARPBP PATL1 PAXIP1 PBRM1 PCBP2 PCGF5 PCM1 PCNX1 PCSK7 PCYT2 PDCD10 PDCD11 PDCD2L PDCD6 PDE4DIP PDE7A PDHX PDPK1 PDPR PDS5A PDS5B PDSS2 PDXDC1 PDZD8 PELI2 PEX14 PGAM5 PGGT1B PGM2 PGS1 PHACTR1 PHACTR2 PHACTR4 PHC2 PHC3 PHF12 PHF14 PHF20 PHF20L1 PHF3 PHF5A PHF8 PHIP PHLPP2 PHRF1 PHTF1 PHTF2 PI4K2A PIAS1 PIAS2 PIBF1 PICALM PIGF PIGG PIH1D1 PIK3AP1 PIK3C2A PIK3C3 PIK3CA PIK3CB PIK3CD PIK3CG PIK3R1 PIK3R4 PIKFYVE PIP4K2A PIP4P1 PIP5K1A PIP5K1B PITPNC1 PITPNM2 PJA2 PKD2 PKN2 PKP4 PLA2G4A PLAA PLEKHA1 PLEKHB2 PLEKHM1 PLEKHO1 PLEKHO2 PLK4 PMM2 PMPCB PMS1 PMS2 PNO1 PNPLA8 PNPT1 POC1B POC5 POGZ POLB POLDIP3 POLE2 POLE3 POLG POLG2 POLH POLK POLQ POLR1A POLR1B POLR1E POLR2B POLR3A POLR3B POM121 POMK POP4 POT1 PPAN-P2RY11 PPARGC1B PPFIA1 PPFIBP1 PPHLN1 PPIE PPIL3 PPM1B PPM1D PPP1R12A PPP1R12B PPP1R12C PPP1R2 PPP1R21 PPP1R37 PPP1R8 PPP1R9A PPP1R9B PPP2CA PPP2R3C PPP2R5C PPP2R5E PPP3CA PPP3CC PPP3R1 PPP4R1 PPP4R2 PPP4R3A PPP6C PPP6R3 PPTC7 PRC1 PRCC PRDM10 PRDM4 PREB PRELID3B PREP PREX2 PRIM1 PRKAA1 PRKAG2 PRKCI PRKCQ PRKD3 PRKRA PRKRIP1 PRKX PRMT3 PRMT9 PROSER1 PRPF3 PRPF39 PRPF4 PRPF40A PRPSAP2 PRR4 PRRC1 PRRC2A PRRC2B PRRC2C PRUNE1 PSMA2 PSMA4 PSMC2 PSMC6 PSMD1 PSMD10 PSMD14 PSMD4 PSMD9 PSME4 PSPH PTAR1 PTBP1 PTBP2 PTBP3 PTDSS1 PTEN PTGES3 PTK2 PTPN11 PTPN2 PTPN23 PTPN4 PTPN6 PTPN7 PTPN9 PTPRD PTTG1IP PUF60 PUM1 PUM2 PUM3 PUS3 PUS7L PWP1 PXDN PXK QKI QRICH1 QRSL1 QSER1 QSOX2 QTMAN QTRT2 R3HCC1L R3HDM1 R3HDM2 RAB12 RAB18 RAB1A RAB21 RAB22A RAB2A RAB2B RAB3GAP1 RAB3GAP2 RAB3IP RAB4A RAB5A RAB8B RABEP1 RABGAP1 RABGAP1L RABGGTB RAC1 RACGAP1 RACK1 RAD1 RAD17 RAD18 RAD50 RAD51 RAD51C RAD54B RAD54L RAD54L2 RAF1 RALGAPA2 RALGAPB RALGDS RALGPS2 RANBP10 RANBP2 RANBP3 RANBP9 RANGAP1 RAP1B RAPGEF1 RAPGEF2 RAPGEF6 RARS1 RASA2 RBAK-RBAKDN RBBP8 RBL1 RBM22 RBM23 RBM25 RBM26 RBM27 RBM28 RBM34 RBM39 RBM42 RBM5 RBM6 RBM7 RBPJ RBSN RC3H1 RC3H2 RCBTB2 RCC1 RCC2 RCE1 RCHY1 RCOR3 RCSD1 REEP3 REL RELA RELCH REPS1 RERE RETREG2 RETREG3 REV1 REV3L REXO4 RFC1 RFC2 RFC4 RFFL RFTN1 RFWD3 RGP1 RGS18 RHEB RHOF RHOQ RHOT1 RIC1 RIC8B RICTOR RIF1 RIGI RINT1 RIOK1 RIOK3 RIOX2 RIPK1 RIT1 RLF RMC1 RMP64 RNF10 RNF111 RNF114 RNF126 RNF13 RNF138 RNF14 RNF144A RNF144B RNF145 RNF149 RNF169 RNF19B RNF2 RNF20 RNF216 RNF220 RNF31 RNF34 RNF38 RNF4 RNF40 RNF41 RNF8 RNGTT ROCK2 RP2 RPA2 RPAP2 RPF2 RPL10A RPL24 RPP14 RPP40 RPRD2 RPS13 RPS15A RPS6KB1 RPS6KC1 RPTOR RPUSD1 RRAGD RREB1 RRM2B RRN3 RRP1 RRP12 RSBN1L RSF1 RSPRY1 RSRC2 RTF1 RTF2 RTRAF RTTN RUFY2 RUNX1 RWDD3 RYK SACM1L SACS SAFB SAMD8 SAMSN1 SAP130 SAP30BP SAR1A SARNP SART3 SASS6 SAT1 SBF2 SBNO1 SC5D SCAF11 SCAF8 SCAMP2 SCAPER SCARB1 SCARB2 SCFD1 SCHIP1 SCLT1 SCML2 SCRN1 SDAD1 SDHA SEC14L1 SEC22C SEC23A SEC23B SEC24A SEC24B SEC24C SEC31A SEC62 SECISBP2L SEL1L SELENOI SEMA3C SEMA4D SENP1 SENP6 SENP7 SEPHS1 SERAC1 SERINC5 SESN1 SESN3 SESTD1 SETD1A SETD2 SETD3 SETD4 SETD6 SETD7 SETDB2 SETX SF3A3 SF3B3 SFMBT2 SFPQ SGF29 SGK3 SGMS1 SH2B3 SH3TC1 SHLD2 SHPRH SHQ1 SIK3 SIRAL1 SIRAL2 SKA3 SKIC3 SLA SLAIN2 SLBP SLC10A7 SLC11A2 SLC12A6 SLC17A5 SLC19A2 SLC20A1 SLC23A2 SLC25A10 SLC25A12 SLC25A13 SLC25A16 SLC25A26 SLC25A30 SLC25A36 SLC25A38 SLC25A39 SLC27A2 SLC30A5 SLC30A6 SLC33A1 SLC35B1 SLC35B2 SLC35F2 SLC38A1 SLC38A2 SLC38A9 SLC39A6 SLC39A8 SLC39A9 SLC40A1 SLC43A3 SLC45A4 SLC4A1AP SLC4A7 SLC67A2 SLC71A1 SLC71A2 SLC7A5 SLC7A6 SLC8A3 SLC9A6 SLFN11 SLMAP SLTM SLU7 SLX4IP SMAD1 SMAD2 SMAD4 SMAD5 SMAP2 SMARCA2 SMARCAD1 SMARCC1 SMARCC2 SMARCD1 SMC2 SMC3 SMC4 SMC5 SMCHD1 SMG1 SMG5 SMG7 SMIM7 SMPD4 SMU1 SMURF1 SMURF2 SNAPC1 SNAPC3 SND1 SNRNP200 SNRNP40 SNRNP70 SNRPA1 SNUPN SNW1 SNX13 SNX17 SNX5 SNX6 SNX8 SOAT1 SORL1 SOS1 SOS2 SP100 SP3 SPAG9 SPAST SPATA13 SPC25 SPECC1L SPG11 SPI1 SPIDR SPIN1 SPIRE1 SPNS2 SPOP SPOPL SPPL2A SPPL3 SPRED2 SPTBN1 SPTLC2 SQLE SRBD1 SRCAP SREK1 SRP19 SRP54 SRP68 SRP72 SRPK2 SRRM1 SRRM2 SRSF11 SRSF5 SS18 SSBP2 SSH1 SSH2 SSR1 ST3GAL1 STAG1 STAG2 STAM STAM2 STARD4 STARD7 STAT1 STAT3 STAT5A STAU1 STIL STIM1 STIP1 STK26 STK3 STK38L STK39 STK4 STON2 STRADA STRIP1 STRN STRN3 STX18 STX7 STXBP4 STXBP5 SUCLA2 SUCLG1 SUCO SUDS3 SUGT1 SUMO3 SUPT20H SUPT6H SUPT7L SUPV3L1 SUSD1 SUSD6 SUZ12 SYNCRIP SYNJ2 SYNRG TAB2 TAB3 TACC1 TACC3 TADA2A TAF1 TAF11 TAF1A TAF1B TAF1D TAF2 TAF5 TAF8 TANC1 TAOK1 TAOK2 TAOK3 TAPT1 TARBP1 TARS1 TASOR TASOR2 TASP1 TATDN2 TATDN3 TBC1D14 TBC1D15 TBC1D20 TBC1D22A TBC1D2B TBC1D4 TBC1D5 TBCCD1 TBCEL TBCK TBK1 TBL1XR1 TBPL1 TCERG1 TCF12 TCF4 TCOF1 TCP1 TDG TDP1 TDRD3 TEC TENT2 TENT4A TENT4B TESPA1 TET2 TEX10 TEX2 TEX30 TFB2M TFDP1 TFDP2 TFEC TFIP11 TFRC TGDS TGFBR1 TGFBRAP1 TGS1 THADA THAP12 THEM4 THOC1 THOC2 THUMPD2 THUMPD3 THYN1 TIA1 TIAL1 TIAM1 TICRR TIMM21 TIMM9 TINF2 TIPARP TIPIN TLE3 TLE4 TLK1 TLK2 TM7SF3 TM9SF3 TMA16 TMCO1 TMEM131 TMEM131L TMEM138 TMEM164 TMEM184C TMEM192 TMEM209 TMEM245 TMEM248 TMEM39A TMEM41A TMEM62 TMEM87A TMF1 TMPO TMX1 TNFRSF10B TNFRSF1A TNIK TNIP1 TNIP2 TNKS TNKS2 TNPO1 TNPO2 TNPO3 TNRC6A TNRC6B TNRC6C TOGARAM1 TOMM40L TOMM70 TOP1 TOP2A TOP2B TOP3A TOP3B TOR3A TP53BP2 TPP2 TPR TPRA1 TPX2 TRA2A TRA2B TRAF2 TRAF3 TRAF3IP3 TRAK1 TRAM1 TRAPPC10 TRAPPC12 TRAPPC8 TRIM24 TRIM27 TRIM33 TRIM37 TRIM46 TRIM5 TRIO TRIP11 TRIP12 TRIP4 TRIT1 TRMT1 TRMT11 TRMT5 TRMT6 TRMU TRNT1 TRPC4AP TRPM7 TRPS1 TRUB1 TSC1 TSEN54 TSLIG2 TSN TSPAN3 TSSC4 TSTD2 TTBK2 TTC21B TTC27 TTC3 TTC4 TTC5 TTC7A TTF1 TTF2 TTI2 TTLL5 TUBE1 TUBGCP3 TULP3 TULP4 TUT4 TXLNA TXNDC11 TXNRD1 TYW1 TYW3 TYW5 U2SURP UBA2 UBA3 UBA6 UBAC2 UBAP1 UBAP2 UBE2B UBE2C UBE2D1 UBE2D2 UBE2D3 UBE2J1 UBE2K UBE2Q1 UBE2Q2 UBE2R2 UBE2W UBE3A UBE3B UBE3C UBE4A UBN1 UBN2 UBQLN1 UBR1 UBR2 UBR3 UBR4 UBR5 UBR7 UBTF UBXN4 UBXN7 UFC1 UFL1 UGGT1 UHRF2 UIMC1 ULK4 UMPS UNK UPF2 UPRT UQCC1 URB1 URB2 URI1 USP1 USP10 USP14 USP15 USP22 USP24 USP25 USP3 USP30 USP32 USP33 USP34 USP36 USP37 USP42 USP47 USP48 USP53 USP54 USP6NL USP8 USP9X USP9Y UTP14A UTP15 UTP18 UTP20 UTP25 UTP4 UTP6 UTY UVRAG UXS1 VAMP7 VAPA VAPB VAV3 VDAC3 VEZF1 VEZT VIRMA VPS11 VPS13A VPS13B VPS13C VPS13D VPS26A VPS26C VPS33A VPS37A VPS41 VPS4B VPS54 VRK1 VRK2 VTA1 VTI1A VWA8 VWDE WAPL WARS2 WASHC2C WASHC4 WASHC5 WBP11 WBP4 WDHD1 WDPCP WDR12 WDR26 WDR31 WDR35 WDR36 WDR37 WDR4 WDR43 WDR44 WDR45B WDR47 WDR75 WDR76 WDR82 WDSUB1 WIPF1 WIPF2 WRN WSB1 WWC2 WWP1 WWP2 XPNPEP1 XPO1 XPO4 XPO5 XPO6 XPO7 XPOT XRN1 XRN2 YEATS2 YEATS4 YES1 YRDC YTHDC1 YTHDF1 YTHDF2 YWHAZ YY1AP1 ZBTB11 ZBTB17 ZBTB24 ZBTB35 ZBTB40 ZBTB44 ZBTB48 ZBTB8A ZC3H11A ZC3H12C ZC3H13 ZC3H14 ZC3H18 ZC3H7A ZC3HAV1 ZCCHC4 ZCCHC7 ZCCHC8 ZDHHC13 ZDHHC17 ZDHHC20 ZDHHC3 ZDHHC5 ZDHHC7 ZDHHC9 ZEB1 ZEB2 ZFAND2B ZFAND3 ZFAND4 ZFAND5 ZFAT ZFR ZGRF1 ZKSCAN4 ZKSCAN8 ZMIZ1 ZMYM2 ZMYM4 ZMYM5 ZMYM6 ZMYND11 ZMYND8 ZNF106 ZNF12 ZNF121 ZNF142 ZNF197 ZNF207 ZNF226 ZNF227 ZNF230 ZNF254 ZNF266 ZNF277 ZNF280C ZNF280D ZNF284 ZNF292 ZNF316 ZNF335 ZNF346 ZNF350 ZNF384 ZNF398 ZNF407 ZNF410 ZNF426 ZNF43 ZNF45 ZNF451 ZNF461 ZNF480 ZNF485 ZNF496 ZNF512B ZNF521 ZNF529 ZNF561 ZNF562 ZNF568 ZNF587B ZNF592 ZNF609 ZNF611 ZNF638 ZNF639 ZNF644 ZNF669 ZNF687 ZNF7 ZNF700 ZNF709 ZNF75A ZNF800 ZNF827 ZNF83 ZNF841 ZNG1B ZNHIT6 ZRANB1 ZRANB2 ZRSR2 ZSCAN12 ZSCAN29 ZSWIM7 ZUP1 ZW10 ZXDC ZZEF1 ZZZ3
Column: ncomms14060-s3.xlsx-Mutually_Exclusive_Exon-Unnamed_1
Caption: Supplementary Data 2Differentially spliced junctions (FDR<5%, |delta percent spliced in or PSI (Δψ)|>10%) in primary human CD34+ hematopoietic cells treated with Sudemycin D6

Genes (669): ABCD4 ABCF3 ABHD11 ABHD17A ABL2 ACADVL ACP2 ADGRG5 AEBP1 AKAP8L AKT2 AMBRA1 ANKHD1-EIF4EBP3 ANKLE1 ANKRD13B ANKRD13D ANKRD28 ANKS3 ANKZF1 AP3D1 AP5Z1 APEX1 AQR ARFGEF1 ARHGAP21 ARHGAP27 ARHGAP30 ARHGAP32 ARHGAP9 ARHGDIA ARHGEF18 ARID5A ARL16 ARMCX6 ARRDC1 ASCC2 ATAD3B ATF4 ATG13 ATG16L1 ATG4B ATP13A1 ATP6V1B2 ATXN2L ATXN7L2 AUP1 B4GALT3 BAP1 BAX BAZ2A BCKDK BHLHE40 BLTP2 BRAT1 BRD2 BRD3OS BRF1 BRMS1 BRPF1 BTN3A2 BTN3A3 C1orf174 C1orf35 C21orf58 C6orf136 C8orf58 CAD CANT1 CARD19 CARD8 CARD9 CARS2 CC2D1B CCAR2 CCNB2 CCNK CD300A CD55 CDC16 CDC23 CDC42SE1 CDCA2 CDCA3 CDIPT CDK11A CELF2 CENATAC CENPT CEP170 CEP192 CEP95 CERS2 CFAP20 CHD2 CHD4 CHD6 CHTOP CIITA CIRBP CLK1 CLK3 CLK4 CLN3 CNBP CNOT3 CNPPD1 CNTROB COG2 COP1 COPG1 COPS3 COQ10A COQ6 COQ8A CPNE1 CPSF7 CREB3L4 CREBZF CSK CTC1 CTPS1 CXXC1 CXorf38 CYB5D1 CYB5R1 CYTH2 DCAF15 DDX11 DDX19A DDX23 DDX39A DDX39B DDX3Y DDX41 DDX47 DDX5 DDX51 DDX55 DDX56 DENND4B DENND4C DENND5A DGCR2 DGCR8 DGKA DHRS13 DHX37 DLG1 DMAC2 DNAJB12 DNAJB2 DNAJC11 DNAJC2 DPH1 DPH7 DPM2 DSN1 DUS1L DUS3L DUT DVL2 DVL3 DXO DYNC1I2 DYNC1LI1 DYNLL1 E2F4 E4F1 EED EEF2KMT EGLN2 EIF2B4 EIF2B5 EIF3B EIF4A1 EIF4A2 EIF4G2 ELOVL1 EMG1 EOGT ERCC3 ESPL1 EWSR1 EXOSC2 FAM219B FARSA FASTK FBXO9 FBXW5 FDX2 FES FIBP FLOT1 FTSJ1 FTSJ3 GAK GBGT1 GBP3 GFUS GGA2 GGA3 GIGYF1 GIT1 GLG1 GMPPA GMPR2 GNG5 GNL3 GON4L GORASP1 GPATCH2L GPATCH4 GPD2 GPS2 GRK2 GRSF1 GTF2F1 GTF2H2 GTF3C2 GTPBP2 GTPBP3 GTPBP4 HECTD3 HERPUD2 HGS HIP1R HIRIP3 HK1 HMBS HNRNPH1 HNRNPH3 HPS4 HRAS HTRA2 IDI1 IFFO1 IFI16 IFRD2 IFT27 IKBKB ILK IMP4 ING4 INO80E INTS11 INVS IRAG2 IRF3 ISCU ITGA5 ITPRID2 JMJD8 JUP KANK1 KANSL2 KAT6B KAT8 KCNH2 KCNN4 KDM3A KDM5C KDM5D KIF22 KLHDC2 KLHL21 KMT2C KMT5C KRI1 KRIT1 L3MBTL2 LARP1B LEMD2 LFNG LIMD2 LIN37 LMNA LMO2 LONP1 LRCH4 LRRC57 LSS LTBR LUC7L LZTFL1 LZTR1 MACF1 MAEA MAF1 MAN2A2 MAN2C1 MAP3K12 MAP3K7 MAPKBP1 MARF1 MAT2A MAT2B MATR3 MAU2 MBD1 MCM10 MCM3AP MCRS1 MDP1 MED13L MED15 MED23 MED25 MEN1 METTL17 METTL23 METTL2B METTL3 MFF MFN1 MFSD2A MGAT4B MIF4GD MIIP MKNK2 MKRN1 MLX MLXIP MMS19 MMS22L MOB2 MRPL2 MRPS18A MSL1 MSTO1 MTA2 MTO1 MUS81 MYD88 MZF1 NAA25 NAA40 NABP2 NAGK NARF NAT9 NDUFS3 NELFCD NELFE NEURL4 NFKBID NGDN NIP7 NISCH NIT1 NIT2 NKTR NOL11 NOL12 NOP16 NOP2 NOSIP NPC1 NPEPPS NPHP3 NPRL2 NR1H2 NR2C1 NR2C2 NSD1 NSMAF NSMF NSUN5 NUBP2 NUDT22 NUP54 NUP62 NUP85 NUP88 NXF1 OGFOD2 OGT ORC2 OTUB1 OTUD5 P3H1 PAF1 PAN2 PCIF1 PDCD2L PDE1B PDPR PELP1 PHAF1 PHF12 PHF6 PIGS PIK3CD PIP4P1 PISD PLEKHJ1 PLK3 PLPBP PLSCR1 PNISR PNP POLM POLR1C POLR2G POLR3C POMT2 POR PPM1M PPP1R35 PPP2R1B PPP2R2A PQBP1 PRC1 PREB PREX1 PRIM1 PRP4K PRPF39 PRR14 PRRC2A PSD4 PSMA1 PSMC3IP PSMD11 PSMD4 PTBP1 PTCD3 PTPN6 PWP2 PXDN QKI QRICH1 RAB24 RABGGTA RABGGTB RAD52 RAD54L2 RALGDS RANGRF RBM25 RBM33 RBM5 RBM8A RBMX RCHY1 RELA RELT REPS1 RETREG2 REV1 RFNG RGL2 RGP1 RHOT2 RIOK1 RIOK3 RMND5B RMP64 RNF126 RNF220 RNF40 RNPEPL1 RPAIN RPL10A RPL18 RPL3 RPP21 RPP30 RPS18 RPS6KB1 RPS6KC1 RREB1 RRP12 RRP8 RSRC2 RSRP1 SAFB SAMD8 SAMD9L SASS6 SAT2 SCARF1 SCHIP1 SCYL1 SEC14L1 SEC24C SELENOS SERAC1 SETDB1 SFI1 SGK1 SH3BP2 SH3TC1 SHMT2 SIRT7 SKIC2 SLC12A4 SLC25A11 SLC25A37 SLC26A6 SLC2A3 SLC2A6 SLC33A2 SLC35B1 SLX4 SMARCC2 SMARCE1 SMPD4 SNRPE SPAG5 SPNS2 SPRYD3 SPSB3 SRA1 SREK1 SRSF5 ST3GAL1 STARD9 STAT2 STING1 STK11 STK16 STUB1 STX18 STX4 SUGP2 SUN1 SUN2 SUPT6H SUPT7L SYMPK SYVN1 TACO1 TAF1C TAF1D TAF9B TANC1 TASOR2 TBC1D20 TBC1D25 TBK1 TCF4 TCOF1 TDG TEDC2 TEPSIN TFAP4 TGOLN2 THADA THAP7 THOC1 TIMM21 TINF2 TJAP1 TMC8 TMEM161A TMEM208 TMEM222 TMEM234 TMEM259 TMTC4 TNFRSF10B TNFRSF14 TOP3B TPR TPT1 TRABD TRAF3IP3 TRAF4 TRAPPC6B TRIM16 TRIM28 TRIM33 TRIM41 TRMT1 TRMT112 TRMT13 TRPT1 TSEN2 TSEN54 TSLIG2 TSPYL2 TTC14 TTC19 TTC23 TTC31 TTC5 TUBA1A TUBGCP6 U2AF1 U2AF1L4 UAP1L1 UBA5 UBE2D3 UBE2Q1 UBE2T UBQLN1 UBR1 UBXN1 UBXN4 UCK1 UHMK1 ULK3 UNC119 UNC50 UPF1 USF2 USP16 USP20 USP34 USP42 VCP VILL VIM VMA12 VPS13B VPS13D VPS28 VPS52 WDR12 WDR24 WDR46 WDR55 WDR73 WDR74 WDR83 WHR1 WRAP53 WRAP73 XAB2 XPNPEP1 XPOT YBX3 YDJC YIPF3 YJU2B ZBED11 ZBTB17 ZBTB35 ZC3H14 ZCCHC8 ZDHHC13 ZDHHC5 ZFAND1 ZFAND2B ZFP69B ZFPL1 ZFYVE19 ZFYVE26 ZGPAT ZMIZ2 ZMYM2 ZMYM5 ZNF10 ZNF181 ZNF232 ZNF266 ZNF276 ZNF3 ZNF593 ZNF598 ZNF655 ZNF662 ZNF692 ZNF7 ZNF711 ZNF76 ZSWIM8 ZWINT ZYX
Column: ncomms14060-s3.xlsx-Retained_Intron-Unnamed_1
Caption: Supplementary Data 2Differentially spliced junctions (FDR<5%, |delta percent spliced in or PSI (Δψ)|>10%) in primary human CD34+ hematopoietic cells treated with Sudemycin D6

Paper: PMC5227701 (part 3 of 3)
